Source: Rummagene, which extracts columns of genes from supplementary tables. Genes are given as human symbols even where the study used another organism, and not in the table's order.

Genes (7): ACTB, B2M, GAPDH, HPRT1, SDHA, TBP, UBC
Column: pone.0056296.pdf-0-Target

Genes (8): CD4, IL10, IL13, IL2, IL4, IL5, IL6, TNF
Column: pone.0056296.pdf-1-Target

Paper: PMC3581525
